Paper: PMC8056072
Source: Rummagene, which extracts columns of genes from supplementary tables. Genes are given as human symbols even where the study used another organism, and not in the table's order.

Column: fonc-11-607989.nxml--Gene_symbol
Caption: DEG showed low expression and was associated with improved prognosis in patients with GBM (**Table 1**)  Survival analysis of the DEGsMMP2ANXA2ITGA5C1RHMOX1CD276POSTNCFISTEAP3MDKCHI3L1GAL3ST4SERPINA1FN1CD248CD93PTX3PDIA4TIMP1TNFRSF12AIBSPS100A11SPOCD1MMP9DPP10
Genes (25): ANXA2, C1R, CD248, CD276, CD93, CFI, CHI3L1, DPP10, FN1, GAL3ST4, HMOX1, IBSP, ITGA5, MDK, MMP2, MMP9, PDIA4, POSTN, PTX3, S100A11, SERPINA1, SPOCD1, STEAP3, TIMP1, TNFRSF12A
